Paper: PMC11102455
Gene lists read by software from the paper's tables and supplementary files (Rummagene). Names were converted to human gene symbols, whatever the organism studied; row order is not kept.

Column: 41467_2024_48589_MOESM4_ESM.xlsx-Supplementary_figure_3-Unnamed_5
Genes (7): C5, CXCL1, CXCL10, CXCL13, IL6, TIMP1, USE1
